Paper: PMC3490152
Gene lists read by software from the paper's tables and supplementary files (Rummagene). Names were converted to human gene symbols, whatever the organism studied; row order is not kept.

Column: fphar-03-00191.nxml--Gene
Caption: With an area of 8,511,960 Km**2**  Multinominal log-linear analyses of the distribution of pharmacogenetic polymorphisms alleles among Brazilians according to self-reported color and geographical regionCYP2C8CYP2C9CYP2C19ABCB1SLCO1B1VKORC1
Genes (6): SLCO1B1, CYP2C9, ABCB1, CYP2C19, VKORC1, CYP2C8
